Paper: PMC5117777
Source: Rummagene, which extracts columns of genes from supplementary tables. Genes are given as human symbols even where the study used another organism, and not in the table's order.

Column: ppat.1005977.s003.xlsx-Fold_Change_by_Protein_Type-Unnamed_9
Caption: Results were categorized based on annotated biological ontology for further analysis (Fig 6A and **S3 Table**)  Raw UbiScan data.UbiScan data as generated by Cell Signaling Technology showing fold change by protein type in levels of ubiquitinated peptides in GFP, TsUBE2L3 and MmUBE2L3 myotubes, in relation to the empty vector control cell line.(XLSX)  Click here for additional data file
Genes (234): PLCD3 TRIM55 NACA MYO1B JAM2 ATP1A1 MCM5 SRSF6 RPS9 PTBP3 AHCY TMEM109 VIM MT-CO2 IFITM3 SUCLG1 DGKZ RDH10 LEMD2 EML3 RPL26 SLC25A5 SEC31A VDAC3 SUN1 PRMT5 MTTP MYL11 SRP72 RPL11 UTRN RPL7A NEB VDAC2 TOMM40 CDK1 COMT HADHA BCAT1 IMPDH2 KDSR TUBB RPS11 SLC2A6 USP28 HDLBP DOHH RNH1 ILK AK1 ITM2A UBE2G2 TUBB2B PDLIM2 CLINT1 DES LBR FHOD1 TMEM43 IGF2R NCAPH ACADS REEP5 TOR1AIP1 TNNC1 CYB5R1 PCNP HSPH1 TPT1 MYOM3 MYH1 DNAJA2 PDLIM3 IER3IP1 NEDD4 VCP ZMPSTE24 TMEM106B SLC43A2 RPL28 CYB5R3 IMMT PMVK PAICS NUDT21 PDGFRB SEC13 MIOS ITGB5 GPR155 SH3GLB1 VDAC1 SRPRB NEDD8 RPL18 ATP2A1 MARCHF5 CKAP4 PGPEP1 PRAF2 EXD2 AP3D1 PAM DCPS RER1 WFS1 ATP13A3 CRNKL1 TMPO ATP2A2 CADM1 RPL13A RPL4 EZR RPS3 TUBB3 SAE1 TXNL1 AHNAK TNNI1 PLCB4 DHCR7 HSPA4L CAVIN1 INTS7 E2F3 BACE1 AGPAT4 AP3S1 PRKDC KHDRBS1 GNG5 TRIM28 MYOF TCIRG1 MYH4 CAV1 USP24 CDC50A TRABD PGAM1 TNNI2 PEG10 SPART MYL1 ARL6IP5 TECR IQGAP1 INF2 KCNJ2 ARHGAP32 MYH7 TUBA1C KLHL13 CHCHD3 ACSL3 SPSB2 EMC7 MAGED1 MFSD1 TPM3 CAMK2A STMN1 MYH3 THBD TPM2 TUBA4A AACS GSTO1 NDUFA8 CKM CAD HAUS8 PSAT1 UBE2L3 FUNDC2 RARA RPS14 IFITM2 RCC2 EMD MGST1 CDK18 RPS27A GSDME PTGIS MACO1 ASS1 SPHK1 ACSL4 FAM78A NONO ALDH3B1 RYR1 SLC1A4 ACADL SNX3 ANXA2 MYH8 MYBPH RPL10A GPRC5A TMEM33 SLC7A2 TPM1 RPL35A ARL6IP1 IMPDH1 PEG3 CAPN6 DLAT VAMP5 ACP6 FAF2 SLC7A5 MEPCE H1-2 CRIP2 SLC25A4 LRP1 MYL6B SLC12A3 RBM14 RRP12 MCM6 CACNA1S NES RNF149 IGF2BP2 SOAT1 RPS5 UBA3 RPL21 CAVIN4
